Paper: PMC3925518
Gene lists read by software from the paper's tables and supplementary files (Rummagene). Names were converted to human gene symbols, whatever the organism studied; row order is not kept.

Column: BMRI2014-361020.nxml--Regulators_of_cell_cycle
Caption: revealed that ibuprofen treatment for 24 h affected genes belonging to “cell cycle” pathways (**Table 3**)  Functional grouping of genes up- and downregulated after ibuprofen treatment24 h400 µMCell cycle checkpointG1/S DNA damage checkpointCDC25ACDC25BCDC25Cp53-dependent G1/S DNA Damage checkpointTP53CDKN1AGADD45AGADD45BGADD45GTP53INP1TP53I3MDM2Cell cycle mitoticG1/S transitionCCNE1CDKN1BCDC2RB1DNA replication / E2F mediated regulation of DNA replicationE2F1CDT1PCNADHFRTYMSPOLA2POLA1POLD2POLD3POLE2POLE4ORC1LRRM2Regulation of DNA replicationORC2LORC4LORC5LORC6LMCM2MCM3MCM4MCM5MCM6MCM7TK1FEN1LIG1ApoptosisCASP3CASP7CASP8CASP9CASP10DFFADFFB
Genes (13): CCNE1, CDKN1B, CDKN1A, CDKN2B, CCND3, CDK6, CDK2, CCND1, CCNB1, CCND2, CDK4, CDKN2A, CCNA2

Column: BMRI2014-361020.nxml--Symbol
Genes (47): GADD45A, CASP10, CASP8, DFFA, POLA1, POLD3, CDC25B, RB1, CDKN1B, LIG1, CCNE1, MCM5, PCNA, RRM2, POLD2, FEN1, POLE4, DFFB, E2F1, CASP9, CASP7, ORC4, CDC25A, CASP3, TP53, CDKN1A, MDM2, ORC6, GADD45B, CDT1, POLE2, GADD45G, ORC5, MCM6, ORC2, DHFR, TYMS, MCM7, POLA2, TP53INP1, MCM2, MCM4, TP53I3, ORC1, MCM3, CDC25C, TK1
